Source: Rummagene, which extracts columns of genes from supplementary tables. Genes are given as human symbols even where the study used another organism, and not in the table's order.

Genes (6): CFB, CFD, CFH, CFI, HCFC1, TBCA
Column: foods-13-03139.nxml-Table_3-Feed; foods-13-03139.nxml-Table_4-Formulated_Feeds_and_Blended_Reference_Feed

Paper: PMC11475400
